Source: Rummagene, which extracts columns of genes from supplementary tables. Genes are given as human symbols even where the study used another organism, and not in the table's order.

Genes (8): MTA2, FAHD1, COL13A1, COX18, EIF4E, MYBL2, GAPDH, SLC12A2
Column: CAS-112-1060-s005.docx-0-Genes
Caption: a 7500 Real‐time PCR system. Primers used for amplification are listed in the Appendix **S1**  Appendix S1  Click here for additional data file

Paper: PMC7935808
